Paper: PMC7985489
Source: Rummagene, which extracts columns of genes from supplementary tables. Genes are given as human symbols even where the study used another organism, and not in the table's order.

Column: 41598_2021_85659_MOESM1_ESM.docx-2-Primary_antibodies
Caption: control patients. Using both fresh frozen and fixed samples from non-diabetic donors (Supplementary Tables **S1**)  Supplementary Information 1
Genes (10): GCG INS NCAM1 SCG3 SMN1 SST SYP TH TUBB3 UCHL1

Column: 41598_2021_85659_MOESM1_ESM.docx-4-T1D-ND
Caption: control patients. Using both fresh frozen and fixed samples from non-diabetic donors (Supplementary Tables **S1**)  Supplementary Information 1
Genes (97): ACTR3B ADCYAP1 AIG1 AMPH APOC1 APOD ARF4 ARG2 ARL1 BET1 C1GALT1C1 CABP7 CACNA2D4 CASR CD7 CD74 CHN1 CLEC2D CYP2U1 DACH2 DEUP1 DLK1 ELMO1 ENTPD3 ERLEC1 ERMN FGD2 GHITM GLRA1 H2AZ1 HADH HAPLN4 HHATL HLA-B HLA-DOB HLA-DRA HLA-F HMCN1 HNF1B IAPP KCNG3 KLHDC8A KLHL1 KRT17 KRT7 LMNTD1 LRRC42 LRRTM3 MDH2 MMP1 MT1G MYCN MYRF NME7 NPTX2 NUCB2 OCIAD1 OR13A1 OSTC OTULINL PARM1 PATL2 PCSK1 PFKFB2 PKIB PPP1R1A PRDX3 PRPS1 PTPN22 PTPRC PTPRQ RAB1A RAB2A RDH11 RNF6 RRAGA SAMD11 SAR1B SCD5 SCNN1A SEC11C SELENOF SERPING1 SFRP5 SLC2A2 SOCS2 SP5 SRD5A1 SRP9 STK17B SYT13 TRPM3 TSPAN13 TUBA1A TVP23B WLS WSCD2

Column: 41598_2021_85659_MOESM1_ESM.docx-4-AAb-ND
Caption: control patients. Using both fresh frozen and fixed samples from non-diabetic donors (Supplementary Tables **S1**)  Supplementary Information 1
Genes (5): CD74 KRT17 LAG3 STYK1 VSTM5

Column: 41598_2021_85659_MOESM1_ESM.docx-5-Gene
Caption: control patients. Using both fresh frozen and fixed samples from non-diabetic donors (Supplementary Tables **S1**)  Supplementary Information 1
Genes (99): ADAM10 ADCY5 ADCYAP1 ADORA2A AIF1 AMPH ATCAY ATP6V0E1 ATP6V1A ATP6V1D BCHE BCL2 BECN1 CAMK2G CASP1 CASP7 CCNH CD40 CD68 CNTN1 CPT1B CREBBP CSF1 CTNS CUL3 CX3CL1 CXXC1 CYBB DGKB DLD DNAH1 EFNA5 EGF EMP2 ERBB3 ERLEC1 FAS GFPT1 GLRB GLS GNAI3 GRIA4 GTF2IRD1 GUCY1B1 HDAC6 HLA-DRA IL10RA INPP5F INSR ITGA7 ITGAM ITPR1 LPAR1 MAPK8 MAPKAPK2 MYD88 MYORG MYRF NOTCH1 PARK7 PARP1 PDE1B PGAM1 PGK1 PIK3CB PLA2G6 PLCL2 POLR2B POLR2L PPP2CA PPP3CB PRKACA PRNP PSMB8 PSMB9 RAB2A RAN RAPGEF2 RASGRP1 RTN4 SHANK2 SIRT7 SLC2A1 SLC4A10 SLU7 SP100 SPTBN2 SQSTM1 STAT1 STAT3 SYNJ1 SYT13 TAF4 TAF9 TBPL1 TENM2 TLR2 TRIM37 UCHL1

Column: 41598_2021_85659_MOESM1_ESM.docx-6-Gene
Caption: control patients. Using both fresh frozen and fixed samples from non-diabetic donors (Supplementary Tables **S1**)  Supplementary Information 1
Genes (25): ATCAY ATP6V1D CD68 CDK7 CYBB EGR1 GAA GRN IL10RA ITGA7 ITGAM LPAR1 MAPK9 MYRF NLGN4X PPP2CA SMN1 SNRPA SQSTM1 STAT3 TGFB1 TLR2 TNFRSF1A TPM1 TRIM37
